Paper: PMC5710013
Gene lists read by software from the paper's tables and supplementary files (Rummagene). Names were converted to human gene symbols, whatever the organism studied; row order is not kept.

Column: v1.xml-Table_4-ACETYLATION
Genes (8): ATAT1, ELP3, HDAC6, KAT2A, NAA10, NAA50, NAT1, SIRT2

Column: v1.xml-Table_4-Unnamed_2
Genes (6): AGBL5, TTLL1, TTLL11, TTLL4, TTLL5, TTLL7
